Paper: PMC10523659 (part 1 of 2)
Gene lists read by software from the paper's tables and supplementary files (Rummagene). Names were converted to human gene symbols, whatever the organism studied; row order is not kept.

Column: 12974_2023_2891_MOESM3_ESM.xls-DEGs-36h-Table_S3_RNA-seq_quantified_in_JEV-infected_hBMECs_at_36_hpi
Caption: To map the comprehensive information of JEV-infected hBMECs, RNA-Seq was carried out at 12, **3**  Additional file 3: Table S3. RNA-seq quantified in JEV-infected hBMECs at 12, 36, and 72 hpi
Genes (925): AANAT ACACA ACBD7 ACO1 ACSL5 ACTN2 ACY3 ACYP1 ADAM23 ADAMTS10 ADAP1 ADAR ADGRE1 ADGRF5 ADGRG1 ADPRM ADPRS AEN AGL AHNAK AIPL1 AKAP11 AKAP7 ALDOA ALDOC ALG10B ALMS1 AMDHD2 AMH AMPD3 ANGPTL4 ANK1 ANKFY1 ANKRD1 ANKRD12 ANKRD34B ANLN ANXA2R ANXA9 AOC3 APC APOBEC3F APOBEC3G APOL1 APOL2 APOL3 APOL6 AQP1 ARB2A ARHGEF19 ARHGEF40 ARID5A ARL17A ARL8A ARMH4 ARRB1 ASNS ASPM ATAD2 ATAD5 ATF3 ATF4 ATM ATP2A1 ATP5IF1 ATP5ME ATP6V0C ATPSCKMT AZIN2 B2M B3GNT7 B4GALT6 BACE1 BAG1 BAK1 BAMBI BATF2 BAZ2B BBC3 BBX BCHE BCL6 BEST3 BEX3 BEX5 BGN BLOC1S1 BLTP1 BMF BMP6 BNIP3L BNIPL BPTF BRI3 BST2 BTC BTN3A1 BTN3A2 BTN3A3 C11orf96 C13orf46 C17orf67 C18orf32 C19orf81 C1R C1S C2 C3 C5orf24 C6orf62 CACNA1I CARD16 CASP1 CASP4 CASP7 CBLN2 CCDC12 CCDC18 CCDC198 CCDC200 CCDC62 CCDC71L CCDC88A CCDC9 CCDC92 CCL17 CCL2 CCL5 CCND3 CD109 CD274 CD302 CD68 CD7 CDC42BPG CDH13 CDH15 CDK20 CDKN2D CEACAM1 CEACAM19 CENPE CENPF CEP126 CEP152 CERK CFAP44 CFB CH25H CHAC1 CHAD CHD9 CHD9NB CHML CHMP5 CIMAP1B CIRBP CKAP2L CKMT2 CLDN14 CLDN23 CMPK2 CMTM4 CMTR1 CMYA5 CNP COL12A1 COL17A1 COL4A5 COX14 COX6A1 COXFA4L3 CPD CRYBG2 CRYBG3 CSAG1 CSF1 CSF2 CSPG5 CSRNP1 CST6 CTSF CTSK CTSS CTU1 CX3CL1 CXCL10 CXCL11 CXCL16 CYP2J2 CYP2U1 CYS1 DAAM2 DAND5 DAPP1 DDIT3 DDO DDX46 DDX60 DDX60L DEPDC1 DEPP1 DGLUCY DHFR DHRS2 DHRS4L2 DHX58 DLGAP5 DLL1 DMXL2 DNAH5 DNM1 DNPEP DPYSL3 DPYSL4 DSC3 DST DTX3L DUSP1 DUSP5 DUSP8 DYNC2H1 DYNLT1 DZIP3 EAF2 EDEM3 EEF1AKMT4 EEIG2 EGR1 EGR3 EGR4 EHD4 EIF2AK2 EIF3C EIF3CL ELF1 EMG1 ENDOD1 EPSTI1 ETV7 EXOC3L1 EXOC3L4 F8 FAAH FABP3 FAM161A FAM171A1 FAM184A FAM209B FAM89A FBXL7 FBXO6 FCHO2 FER FGD2 FGF1 FGF18 FGF2 FGF5 FGFBP1 FMR1 FNDC11 FOXF1 FRMD4B FRYL FST FUT9 FXYD2 GABARAP GABPA GADD45A GAPDH GAREM1 GATA3 GATA6 GBE1 GBP1 GBP3 GBP4 GBP5 GCH1 GCHFR GCSH GDF15 GEN1 GIMAP2 GINS4 GJD3 GLDC GLI1 GLI3 GLRX GLS GMPPA GMPPB GMPR GOLGA6L9 GOLGA8A GOLGB1 GOLM2 GPALPP1 GPATCH11 GPHRA GPR84 GPRASP3 GPX3 GRAMD1B GRB14 GRID2IP GRIP2 GSDMD GSTO1 GTPBP1 GTPBP2 GZMM H1-0 H1-10 H2AC11 H2AC20 H3-3B HAPLN1 HAPLN3 HDAC11 HECTD2 HEG1 HELB HELZ2 HERC5 HERC6 HERPUD1 HES4 HES7 HESX1 HEXD HIGD1B HIP1R HIRA HLA-A HLA-B HLA-C HLA-E HLA-F HLTF HMGN5 HMMR HOOK3 HOXA6 HOXA7 HOXD11 HOXD3 HPD HRCT1 HRK HSD17B1 HSF4 HSH2D HSPA1A HSPA6 HSPE1 ID2 IDO1 IER2 IFI16 IFI27 IFI27L2 IFI35 IFI44 IFI44L IFI6 IFIH1 IFIT1 IFIT2 IFIT3 IFIT5 IFITM1 IFITM2 IFITM3 IFNB1 IFNL1 IFNL2 IFNL3 IFNL4 IGFBP4 IGFBP6 IGFL1 IGIP IKBIP IL10RB IL12A IL12RB1 IL15RA IL18BP IL1R2 IL22RA1 IL23A IL4I1 IL6ST IL7R ILK INAFM1 INKA1 INSYN2B IPMK IRF1 IRF2 IRF7 IRF9 ISG15 ISG20 ITGAV ITGB8 ITPR2 JAK2 JDP2 JUN KANTR KCNB1 KCNJ14 KCNN1 KCNS1 KCTD12 KDM6A KIF14 KIF15 KIF6 KLF16 KLF2 KLF4 KLHDC7B KLHL14 KLK10 KLRC4 KNL1 KRT10 KRT14 KRT16 KRT17 KRT34 KRTAP2-3 KTI12 KTN1 LAD1 LAMP3 LAP3 LCN2 LDHB LENG9 LEPR LGALS3BP LGALS9 LGMN LINGO1 LKAAEAR1 LMBRD2 LMO2 LNPK LOC102724594 LOC124902694 LOC730098 LPP LRCH2 LRFN1 LRRC32 LRRC75A LSM6 LURAP1L LY6E LYPD5 LYRM7 LYSMD2 MACF1 MALSU1 MAN1A2 MANEA MANF MAP1LC3B2 MAP3K10 MAP3K8 MAP9 MARCKSL1 MASP2 MATN1 MAVS MDGA1 MDK MED8 METTL1 MFSD12 MFSD2A MID1IP1 MISP MKI67 MLKL MOB2 MOB3C MOV10 MRAP2 MRPL14 MRPL17 MRPL36 MRPL53 MRPL58 MRTFB MT1M MT1X MTCL2 MTHFD2 MTLN MTX1 MX1 MX2 MXD1 MYBL1 MYC MYCN MYD88 MYEOV MYO5A MYO9A N4BP1 NALCN NAPA NCF2 NDUFA1 NDUFA11 NDUFA3 NDUFA9 NDUFB1 NDUFS6 NEBL NEDD8 NEDD9 NEURL3 NEXN NFE2L3 NGEF NIPAL4 NKAIN1 NKD1 NLGN3 NLRC5 NLRP3 NMI NOCT NOD2 NOP16 NOTCH2NLA NPHS1 NR1D1 NR2F1 NR4A2 NRIP1 NT5C NTNG2 NUAK2 NUB1 NUDCD1 NUF2 NUPR1 OAF OAS1 OAS2 OAS3 OASL OGFR OLFML2A ONECUT1 OPN1SW OSGIN1 OTUD1 PABIR3 PARL PARP10 PARP12 PARP14 PARP3 PARP6 PARP9 PATL1 PAX5 PCDH17 PCDHB11 PCK2 PCLO PCM1 PCOLCE2 PCSK6 PCYOX1 PDCD1LG2 PDE3B PDE6B PDE8B PDE9A PDGFRL PDIK1L PDK1 PDZD2 PERM1 PEX39 PFDN2 PHF1 PHF11 PHF7 PI4K2B PIGBOS1 PIK3R3 PIP4P1 PKIA PLA2G4C PLAAT2 PLAAT4 PLAUR PLCH2 PLEKHA4 PLEKHN1 PLK2 PLOD2 PLSCR1 PMAIP1 PML PNPT1 POFUT4 POLR2L PPFIA4 PPIP5K2 PPM1J PPM1K PPP1R15A PPP1R3G PRDM16 PREPL PRKCE PRKCQ PRKD2 PRKDC PROCR PROS1 PRR11 PRTN3 PSG4 PSG9 PSMA5 PSMB10 PSMB8 PSMB9 PSME1 PSME2 PSORS1C1 PTGIR PTGS1 PTGS2 PTPRG PUS7L PWP2 PWWP2B PXDC1 QRICH2 RAB19 RAB24 RAB3IL1 RABAC1 RAD9A RAET1L RASGRP3 RASSF1 RB1CC1 RBCK1 RBM41 RBM43 REC8 REL RET RGPD6 RGS20 RHBDD3 RHEBL1 RIGI RILP RIMKLA RIMS2 RIPPLY3 RND1 RNF114 RNF144A RNF19B RNF213 RNF31 ROMO1 RP9 RPL22L1 RPL26 RPL37 RPL38 RPL39 RPP25L RPS21 RPS27 RPS28 RPS29 RSAD2 RTP4 RUFY4 S100A2 S1PR2 SAA1 SAA2 SAMD9 SAMD9L SAMHD1 SAT1 SCARF2 SCIN SCN1B SDCBP2 SDF2L1 SDS SDSL SECTM1 SEMA3C SEPTIN4 SERPINB1 SERPINE1 SERPING1 SESN2 SGO1 SGO2 SH2D5 SH3BP1 SHFL SHPRH SIDT1 SIK1 SIRPB2 SIX1 SLC12A7 SLC13A4 SLC15A3 SLC16A2 SLC16A7 SLC18B1 SLC22A3 SLC23A3 SLC25A28 SLC26A2 SLC38A5 SLC39A1 SLC39A10 SLC5A3 SLC7A2 SLC8A1 SLFN5 SLPI SMC2 SMC4 SMC5 SMIM1 SMIM29 SMOX SMTNL1 SNED1 SOCS1 SORL1 SP100 SP110 SP140 SP140L SPA17 SPATA2L SPATA4 SPATS2L SPHK1 SPSB1 SPSB2 SQOR STAG1 STAG3 STAT1 STAT2 SUMF1 SUSD3 SYNE2 SYT8 SYTL3 TAP1 TAP2 TAPBPL TATDN2 TBX1 TCP11L2 TDRD7 TEKTIP1 TENT5A TENT5B TENT5C TEX9 TFPI2 TFRC TGFB2 TGFBR1 TGIF1 THAP3 THEMIS2 THSD1 TIMM23B TLR3 TM4SF18 TMEM106A TMEM140 TMEM170B TMEM229B TMEM258 TMEM268 TMEM62 TMOD1 TMOD2 TMTC3 TNFRSF14 TNFRSF9 TNFSF10 TNFSF13B TOMM7 TOP2A TOP2B TPR TRADD TRAFD1 TRANK1 TRAPPC5 TRDMT1 TRIB3 TRIM14 TRIM17 TRIM2 TRIM21 TRIM22 TRIM25 TRIM26 TRIM38 TRIM5 TRIM52 TRIM56 TRIM69 TRMT61A TSR2 TSSC4 TTC3 TTC38 TTLL7 TWSG1 TXNDC17 TXNIP TYMP UACA UBA7 UBE2L6 UBL5 UNC5A UNC5B UNC93B1 UPK1A UPK1B UQCC2 UQCC5 UQCRHL USF1 USP18 USP34 UTRN UVSSA VCAN VEGFC VGLL3 VKORC1 VPS13A VPS13B VSIG10L WARS1 WDR25 WDR31 WDR86 WHAMM WIPF1 XAF1 XBP1 YPEL1 ZBED8 ZBP1 ZBTB32 ZBTB37 ZBTB41 ZBTB42 ZC3H12B ZC3HAV1 ZC3HAV1L ZDBF2 ZDHHC11B ZDHHC20 ZFAND2A ZFP36 ZFPL1 ZMAT3 ZMYM1 ZMYND15 ZNF132 ZNF230 ZNF253 ZNF260 ZNF286A ZNF292 ZNF296 ZNF443 ZNF467 ZNF503 ZNF528 ZNF57 ZNF573 ZNF575 ZNF626 ZNF638 ZNF730 ZNF784 ZNF787 ZNF891 ZNF99 ZNFX1

Column: 12974_2023_2891_MOESM3_ESM.xls-DEGs-36h-Unnamed_12
Caption: To map the comprehensive information of JEV-infected hBMECs, RNA-Seq was carried out at 12, **3**  Additional file 3: Table S3. RNA-seq quantified in JEV-infected hBMECs at 12, 36, and 72 hpi
Genes (927): AANAT ACACA ACBD7 ACO1 ACSL5 ACTN2 ACY3 ACYP1 ADAM23 ADAMTS10 ADAP1 ADAR ADGRE1 ADGRF5 ADGRG1 ADPRM ADPRS AEN AGL AHNAK AIPL1 AKAP11 AKAP7 ALDOA ALDOC ALG10B ALMS1 AMDHD2 AMH AMPD3 ANGPTL4 ANK1 ANKFY1 ANKRD1 ANKRD12 ANKRD34B ANLN ANXA2R ANXA9 AOC3 APC APOBEC3F APOBEC3G APOL1 APOL2 APOL3 APOL6 AQP1 ARB2A ARHGEF19 ARHGEF40 ARID5A ARL17A ARL8A ARMH4 ARRB1 ASNS ASPM ATAD2 ATAD5 ATF3 ATF4 ATM ATP2A1 ATP5IF1 ATP5ME ATP6V0C ATPSCKMT AZIN2 B2M B3GNT7 B4GALT6 BACE1 BAG1 BAK1 BAMBI BATF2 BAZ2B BBC3 BBX BCHE BCL6 BEST3 BEX3 BEX5 BGN BLOC1S1 BLTP1 BMF BMP6 BNIP3L BNIPL BPTF BRI3 BST2 BTC BTN3A1 BTN3A2 BTN3A3 C11orf96 C13orf46 C17orf67 C18orf32 C19orf81 C1R C1S C2 C3 C5orf24 C6orf62 CACNA1I CARD16 CASP1 CASP4 CASP7 CBLN2 CCDC12 CCDC18 CCDC198 CCDC200 CCDC62 CCDC71L CCDC88A CCDC9 CCDC92 CCL17 CCL2 CCL5 CCND3 CD109 CD274 CD302 CD68 CD7 CDC42BPG CDH13 CDH15 CDK20 CDKN2D CEACAM1 CEACAM19 CENPE CENPF CEP126 CEP152 CERK CFAP44 CFB CH25H CHAC1 CHAD CHD9 CHML CHMP5 CIMAP1B CIRBP CKAP2L CKMT2 CLDN14 CLDN23 CMPK2 CMTM4 CMTR1 CMYA5 CNP COL12A1 COL17A1 COL4A5 COX14 COX6A1 COXFA4L3 CPD CRYBG2 CRYBG3 CSAG1 CSF1 CSF2 CSPG5 CSRNP1 CST6 CTSF CTSK CTSS CTU1 CX3CL1 CXCL10 CXCL11 CXCL16 CYP2J2 CYP2U1 CYS1 DAAM2 DAND5 DAPP1 DDIT3 DDO DDX46 DDX60 DDX60L DEPDC1 DEPP1 DGLUCY DHFR DHRS2 DHRS4L2 DHX58 DLGAP5 DLL1 DMXL2 DNAH5 DNM1 DNPEP DPYSL3 DPYSL4 DSC3 DST DTX3L DUSP1 DUSP5 DUSP8 DYNC2H1 DYNLT1 DZIP3 EAF2 EDEM3 EEF1AKMT4 EEIG2 EGR1 EGR3 EGR4 EHD4 EIF2AK2 EIF3C EIF3CL ELF1 EMG1 ENDOD1 EPSTI1 ETV7 EXOC3L1 EXOC3L4 F8 FAAH FABP3 FAM161A FAM171A1 FAM184A FAM209B FAM89A FBXL7 FBXO6 FCHO2 FER FGD2 FGF1 FGF18 FGF2 FGF5 FGFBP1 FMR1 FNDC11 FOXF1 FRMD4B FRYL FST FUT9 FXYD2 GABARAP GABPA GADD45A GAPDH GAREM1 GATA3 GATA6 GBE1 GBP1 GBP3 GBP4 GBP5 GCH1 GCHFR GCSH GDF15 GEN1 GIMAP2 GINS4 GJD3 GLDC GLI1 GLI3 GLRX GLS GMPPA GMPPB GMPR GOLGA6L9 GOLGA8A GOLGB1 GOLM2 GPALPP1 GPATCH11 GPHRA GPR84 GPRASP3 GPX3 GRAMD1B GRB14 GRID2IP GRIP2 GSDMD GSTO1 GTPBP1 GTPBP2 GZMM H1-0 H1-10 H2AC11 H2AC20 H3-3B HAPLN1 HAPLN3 HDAC11 HECTD2 HEG1 HELB HELZ2 HERC5 HERC6 HERPUD1 HES4 HES7 HESX1 HEXD HFE HIGD1B HIP1R HIRA HLA-A HLA-B HLA-C HLA-E HLA-F HLTF HMGN5 HMMR HOOK3 HOXA6 HOXA7 HOXD11 HOXD3 HPD HRCT1 HRK HSD17B1 HSF4 HSH2D HSPA1A HSPA6 HSPE1 ID2 IDO1 IER2 IFI16 IFI27 IFI27L2 IFI35 IFI44 IFI44L IFI6 IFIH1 IFIT1 IFIT2 IFIT3 IFIT5 IFITM1 IFITM2 IFITM3 IFNB1 IFNL1 IFNL2 IFNL3 IFNL4 IGFBP4 IGFBP6 IGFL1 IGIP IKBIP IL10RB IL12A IL12RB1 IL15RA IL18BP IL1R2 IL22RA1 IL23A IL4I1 IL6ST IL7R ILK INAFM1 INKA1 INSYN2B IPMK IRF1 IRF2 IRF7 IRF9 ISG15 ISG20 ITGAV ITGB8 ITPR2 JAK2 JDP2 JUN KANTR KCNB1 KCNJ14 KCNN1 KCNS1 KCTD12 KDM6A KIF14 KIF15 KIF6 KLF16 KLF2 KLF4 KLHDC7B KLHL14 KLK10 KLRC4 KNL1 KRT10 KRT14 KRT16 KRT17 KRT34 KRTAP2-3 KTI12 KTN1 LAD1 LAMP3 LAP3 LCN2 LDHB LENG9 LEPR LGALS3BP LGALS9 LGMN LINGO1 LKAAEAR1 LMBRD2 LMO2 LNPK LOC102724594 LPP LRCH2 LRFN1 LRRC32 LRRC75A LSM6 LURAP1L LY6E LYPD5 LYRM7 LYSMD2 MACF1 MALSU1 MAN1A2 MANEA MANF MAP1LC3B2 MAP3K10 MAP3K8 MAP9 MARCKSL1 MASP2 MATN1 MATR3 MAVS MDGA1 MDK MED8 METTL1 MFSD12 MFSD2A MID1IP1 MISP MKI67 MLKL MOB2 MOB3C MOV10 MRAP2 MRPL14 MRPL17 MRPL36 MRPL53 MRPL58 MRTFB MT-ATP8 MT1M MT1X MTCL2 MTHFD2 MTLN MTX1 MX1 MX2 MXD1 MYBL1 MYC MYCN MYD88 MYEOV MYO5A MYO9A N4BP1 NALCN NAPA NCF2 NDUFA1 NDUFA11 NDUFA3 NDUFA9 NDUFB1 NDUFS6 NEBL NEDD8 NEDD9 NEURL3 NEXN NFE2L3 NGEF NIPAL4 NKAIN1 NKD1 NLGN3 NLRC5 NLRP3 NMI NOCT NOD2 NOP16 NOTCH2NLA NPHS1 NR1D1 NR2F1 NR4A2 NRIP1 NT5C NTNG2 NUAK2 NUB1 NUDCD1 NUF2 NUPR1 OAF OAS1 OAS2 OAS3 OASL OGFR OLFML2A ONECUT1 OPN1SW OSGIN1 OTUD1 PABIR3 PARL PARP10 PARP12 PARP14 PARP3 PARP6 PARP9 PATL1 PAX5 PCDH17 PCDHB11 PCK2 PCLO PCM1 PCOLCE2 PCSK6 PCYOX1 PDCD1LG2 PDE3B PDE6B PDE8B PDE9A PDGFRL PDIK1L PDK1 PDPK1 PDZD2 PERM1 PEX39 PFDN2 PHF1 PHF11 PHF7 PI4K2B PIGBOS1 PIK3R3 PIP4P1 PKIA PLA2G4C PLAAT2 PLAAT4 PLAUR PLCH2 PLEKHA4 PLEKHN1 PLK2 PLOD2 PLSCR1 PMAIP1 PML PNPT1 POFUT4 POLR2L PPFIA4 PPIP5K2 PPM1J PPM1K PPP1R15A PPP1R3G PRDM16 PREPL PRKCE PRKCQ PRKD2 PRKDC PROCR PROS1 PRR11 PRTN3 PSG4 PSG9 PSMA5 PSMB10 PSMB8 PSMB9 PSME1 PSME2 PSORS1C1 PTGIR PTGS1 PTGS2 PTPRG PUS7L PWP2 PWWP2B PXDC1 QRICH2 RAB19 RAB24 RAB3IL1 RABAC1 RAD9A RAET1L RASGRP3 RASSF1 RB1CC1 RBCK1 RBM41 RBM43 REC8 REL RET RGPD6 RGS20 RHBDD3 RHEBL1 RIGI RILP RIMKLA RIMS2 RIPPLY3 RND1 RNF114 RNF144A RNF19B RNF213 RNF31 ROMO1 RP9 RPL22L1 RPL26 RPL37 RPL38 RPL39 RPP25L RPS21 RPS27 RPS28 RPS29 RPSA2 RSAD2 RTP4 RUFY4 S100A2 S1PR2 SAA1 SAA2 SAMD9 SAMD9L SAMHD1 SAT1 SCARF2 SCIN SCN1B SCO2 SDCBP2 SDF2L1 SDS SDSL SECTM1 SEMA3C SERPINB1 SERPINE1 SERPING1 SESN2 SGO1 SGO2 SH2D5 SH3BP1 SHFL SHPRH SIDT1 SIK1 SIRPB2 SIX1 SLC12A7 SLC13A4 SLC15A3 SLC16A2 SLC16A7 SLC18B1 SLC22A3 SLC23A3 SLC25A28 SLC26A2 SLC38A5 SLC39A1 SLC39A10 SLC5A3 SLC7A2 SLC8A1 SLFN5 SLPI SMC2 SMC4 SMC5 SMIM1 SMIM29 SMOX SMTNL1 SNED1 SOCS1 SORL1 SP100 SP110 SP140 SP140L SPA17 SPATA2L SPATA4 SPATS2L SPHK1 SPSB1 SPSB2 SQOR STAG1 STAG3 STAT1 STAT2 SUMF1 SUSD3 SYNE2 SYT8 SYTL3 TAP1 TAP2 TAPBPL TATDN2 TBX1 TCP11L2 TDRD7 TEKTIP1 TENT5A TENT5B TENT5C TEX9 TFPI2 TFRC TGFB2 TGFBR1 TGIF1 THAP3 THEMIS2 THSD1 TIMM23B TLR3 TM4SF18 TMEM106A TMEM140 TMEM170B TMEM229B TMEM258 TMEM268 TMEM62 TMOD1 TMOD2 TMTC3 TNFRSF14 TNFRSF9 TNFSF10 TNFSF13B TOMM7 TOP2A TOP2B TPR TRADD TRAFD1 TRANK1 TRAPPC5 TRDMT1 TRIB3 TRIM14 TRIM17 TRIM2 TRIM21 TRIM22 TRIM25 TRIM26 TRIM38 TRIM5 TRIM52 TRIM56 TRIM69 TRMT61A TSR2 TSSC4 TTC3 TTC38 TTLL7 TWSG1 TXNDC17 TXNIP TYMP UACA UBA7 UBE2L6 UBL5 UNC5A UNC5B UNC93B1 UPK1A UPK1B UQCC2 UQCC5 UQCRHL USF1 USP18 USP34 UTRN UVSSA VCAN VEGFC VGLL3 VKORC1 VPS13A VPS13B VSIG10L WARS1 WDR25 WDR31 WDR86 WHAMM WIPF1 XAF1 XBP1 YPEL1 ZBED8 ZBP1 ZBTB32 ZBTB37 ZBTB41 ZBTB42 ZC3H12B ZC3HAV1 ZC3HAV1L ZDBF2 ZDHHC11B ZDHHC20 ZFAND2A ZFP36 ZFPL1 ZMAT3 ZMYM1 ZMYND15 ZNF132 ZNF230 ZNF253 ZNF260 ZNF286A ZNF292 ZNF296 ZNF443 ZNF467 ZNF503 ZNF528 ZNF57 ZNF573 ZNF575 ZNF626 ZNF638 ZNF730 ZNF784 ZNF787 ZNF891 ZNF99 ZNFX1

Column: 12974_2023_2891_MOESM3_ESM.xls-DEGs-72h-Table_S3_RNA-seq_quantified_in_JEV-infected_hBMECs_at_72_hpi
Caption: To map the comprehensive information of JEV-infected hBMECs, RNA-Seq was carried out at 12, **3**  Additional file 3: Table S3. RNA-seq quantified in JEV-infected hBMECs at 12, 36, and 72 hpi
Genes (2198): AANAT AARS1 ABCA3 ABCC3 ABCC4 ABCG1 ABCG2 ABHD10 ABHD2 ABLIM1 ABR ACACA ACACB ACO1 ACOT1 ACOX3 ACSBG1 ACTN2 ACTR1B ACTR3C ACVRL1 ACY3 ADA ADA2 ADAM11 ADAMTS13 ADAMTS4 ADAMTS7 ADAMTS9 ADAP1 ADAR ADARB2 ADCK1 ADCK5 ADGRB2 ADGRE1 ADGRE2 ADGRF5 ADGRG3 ADGRG6 ADGRL2 ADGRV1 ADM ADORA2A ADRB2 ADSL ADTRP AEN AGL AHNAK AHNAK2 AIF1L AIFM3 AIPL1 AKAP11 AKAP8L AKAP9 AKR1C3 ALG14 ALG3 ALG8 ALKBH1 ALKBH2 ALOX5 ALS2CL AMIGO2 AMMECR1 AMOTL2 AMPD3 ANAPC10 ANAPC15 ANK2 ANKRD1 ANKRD29 ANKRD37 ANKRD44 ANKRD63 ANO6 ANO9 ANPEP ANTXR1 ANXA11 ANXA4 ANXA8 ANXA8L1 ANXA9 AOC2 AOC3 AP1G2 AP1M2 AP2B1 AP4M1 AP4S1 AP5S1 APC APC2 APLN APOBEC3B APOBEC3G APOL1 APOL2 APOL3 APOL6 APOLD1 APP APPL2 AQP11 AQP3 ARAP3 ARB2A ARC AREG ARF4 ARFGAP1 ARFRP1 ARHGAP31 ARHGAP35 ARHGAP44 ARHGEF12 ARHGEF9 ARID5A ARL10 ARL14EPL ARL4A ARL4D ARL5C ARL6IP5 ARL6IP6 ARLN ARMCX2 ARNT2 ARPIN ARRB1 ARRDC4 ARSB ARSD ARSL ASCL1 ASH1L ASL ASNS ASPNAT ASPRV1 ASRGL1 ATF3 ATF4 ATG2B ATM ATP13A3 ATP1B2 ATP2B1 ATP2B4 ATP4A ATP5MC2 ATP6V1E2 ATP9A ATPSCKMT ATRX ATXN1 ATXN7L2 AUNIP AURKA AURKB AURKC AVIL AVPI1 AZGP1 AZIN2 B2M B3GALT6 B3GALT9 B3GNT7 B4GALNT3 B4GALT6 BACE1 BAMBI BATF2 BAZ2B BBC3 BBS9 BBX BCAS1 BCAS3 BCHE BCKDHB BCL2L11 BCL2L14 BCL6 BCO1 BEAN1 BEX5 BGN BICC1 BICRAL BIRC6 BKGD BLTP1 BNIP1 BNIP3L BORA BPHL BRD10 BRD2 BRD3OS BRIX1 BSPRY BST2 BTBD9 BTD BTG2 BTN3A1 BTN3A2 BTN3A3 C11orf96 C12orf60 C1QTNF1 C1QTNF4 C1QTNF6 C1R C1RL C1S C1orf216 C1orf52 C2 C22orf23 C2CD3 C2orf92 C4B C5 C5orf34 C6orf120 C6orf136 C7orf57 C8orf58 CA3 CA9 CABYR CACNA1G CACNA1I CACNA2D2 CACNG8 CAMKV CAMSAP3 CAPN2 CAPS CARD16 CARF CARMIL3 CASP1 CASP10 CATSPERG CAV1 CAVIN4 CBX5 CCDC125 CCDC157 CCDC183 CCDC191 CCDC194 CCDC198 CCDC28B CCDC59 CCDC66 CCDC92 CCDC92B CCDC9B CCL17 CCL19 CCL2 CCL22 CCL25 CCL5 CCM2L CCN3 CCNA1 CCND2 CD109 CD151 CD160 CD163L1 CD24 CD274 CD37 CD44 CD74 CD79B CD83 CD99L2 CDA CDC25A CDC42BPA CDCA2 CDCA5 CDCA8 CDH1 CDH13 CDH16 CDH2 CDH24 CDH3 CDH4 CDH5 CDHR3 CDK1 CDK18 CDK19 CDK2AP1 CDK3 CDK5 CDK5R1 CDK5RAP1 CDK7 CDKN1C CDKN2C CDNF CDR2 CDS2 CDT1 CEACAM1 CEBPB CEMIP CENPB CENPU CENPV CEP85 CEP95 CERK CERT1 CES3 CFAP144 CFAP20 CFAP300 CFAP410 CFAP45 CFAP96 CFB CFH CGB7 CH25H CHD3 CHD5 CHD9 CHEK2 CHM CHMP3 CHMP4A CHMP5 CHMP6 CHORDC1 CHPF2 CHRD CHRNA3 CHRNB1 CHRND CHST14 CHST15 CHTF8 CIBAR1 CILP2 CIMAP1B CIRSR CKLF CKMT1B CKS1B CKS2 CLCN3 CLCN5 CLCNKA CLDN15 CMPK2 CMTM1 CMTM4 CMTM5 CMTR1 CNBP CNP CNTF CNTNAP3 COBL COL12A1 COL18A1 COL1A1 COL26A1 COL4A1 COL4A2 COL4A5 COL9A3 COQ8A COQ9 CORO2B COX18 COX6B2 CP CPA4 CPA5 CPAMD8 CPE CPEB4 CPNE2 CPNE7 CPQ CPS1 CPT1B CPT1C CPXM1 CRABP2 CREB3L3 CREB5 CRISPLD2 CRLF1 CRY2 CRYAB CRYBG2 CRYBG3 CSAG1 CSAG3 CSF2 CSF3 CSGALNACT1 CSRP2 CT45A1 CT45A10 CTC1 CTDSP1 CTDSPL CTNNBIP1 CTSK CTTN CTU2 CUX1 CWF19L2 CXCL1 CXCL10 CXCL11 CXCL2 CXCL3 CXCL8 CXXC5 CYB561A3 CYB5D2 CYB5R3 CYBRD1 CYP1A1 CYP24A1 CYP27C1 CYP2J2 CYP3A5 CYP4F11 CYP4V2 CYP51A1 CYS1 DAAM2 DACT3 DAG1 DAPP1 DBF4 DBF4B DBNL DBP DCBLD2 DCDC2 DCHS1 DCTN1 DDIAS DDIT3 DDIT4 DDO DDX39B DDX55 DDX60 DDX60L DEF6 DENND2A DENND2B DENND2C DENND2D DENND6B DEPDC7 DES DGAT2 DGCR8 DGKH DHCR24 DHDH DHFR2 DHRS12 DHRS2 DHX58 DHX9 DISP1 DISP2 DLL1 DLL4 DMBX1 DNAH1 DNAH10 DNAH3 DNAH5 DNAJB1 DNAJB4 DNAJC13 DNAJC2 DNAJC25 DNAJC30 DNTTIP1 DOC2A DOCK1 DOCK4 DOCK7 DOCK9 DOK3 DOK7 DPF1 DPF2 DPH2 DPY19L1 DPYSL2 DPYSL3 DPYSL4 DSC3 DSCAML1 DSCC1 DSG2 DST DTL DTWD2 DTX3L DTX4 DUSP1 DUSP15 DUSP18 DUSP2 DUSP26 DUSP5 DUSP8 DUSP9 DYNC1H1 DYNC2H1 DYNC2I1 DYRK4 E2F7 EAF2 EAPP EBF4 ECE1 ECM1 EDIL3 EEF1A1 EEF1AKMT4 EEF1B2 EEPD1 EFHB EFNA1 EFNB1 EGFLAM EGR1 EGR2 EGR4 EHF EID1 EIF2AK2 EIF2S3B EIF3C EIF3F EIF3L EIF4B EIF4EBP2 EIF4G3 ELAC1 ELOVL6 EMC10 EME1 EME2 ENHO ENO2 ENOSF1 ENTPD2 EOMES EPCAM EPHA1 EPHB3 EPHB6 EPM2AIP1 EPS8L1 EPSTI1 ERAP2 ERC1 ERCC1 ERCC5 ERFL ERICH5 ERLIN2 ERMAP ERMARD ERVV-2 ESPNL ESYT1 ETAA1 ETNK1 ETV2 ETV7 EXO1 EXOC3L1 EXOC4 EXOC6B EXTL1 F2RL1 FA2H FAABTP FADS1 FADS3 FAM110A FAM13A FAM167A FAM171A1 FAM184B FAM20C FAM228B FAM229B FAM24B FAM43A FAM43B FANCF FARP1 FAT1 FAT4 FAXC FBLN2 FBXL14 FBXL17 FBXO15 FBXO32 FBXO4 FBXO6 FCGBP FCHO1 FEM1A FER FGD2 FGD3 FGF2 FGFBP1 FGFR3 FGGY FHL2 FILIP1 FIP1L1 FJX1 FKBP11 FKTN FLNC FLOT1 FLVCR2 FMNL3 FN1 FNBP4 FNDC10 FNDC11 FNTB FOCAD FOS FOSB FOSL1 FOXA1 FOXA3 FOXC1 FOXF1 FOXJ1 FOXO3B FOXO6 FRAT1 FRMD4A FRMD4B FRMPD1 FRMPD3 FRYL FSCN2 FST FTH1 FTL FURIN FXYD2 FXYD6 FZD4 GAB3 GABBR1 GABPB2 GAD1 GADD45A GADD45B GAL GAL3ST1 GALNT1 GALNT12 GALNT16 GALNT3 GAPDH GAREM2 GATA2 GATA3 GATA6 GATD1 GATD3 GBE1 GBP1 GBP4 GBP5 GBX2 GCH1 GCNT1 GDF15 GDPGP1 GEM GFI1 GFY GGACT GHDC GIMAP2 GINS3 GJB2 GKAP1 GLA GLB1L GLCCI1 GLDN GLIS1 GLIS3 GLRB GLRX GLS GLS2 GMPR GNB3 GNG4 GNG8 GNL3 GNS GOLGA7B GOLGA8A GOLM2 GOLT1A GPC2 GPLD1 GPM6A GPR135 GPR137C GPR161 GPR162 GPR20 GPR3 GPR35 GPRASP3 GPRC5A GPS2 GPX3 GREB1 GRHL1 GRIP2 GRM4 GSDMB GSTO2 GSTT2 GTF2B GTF2H3 GTF2IRD2 GTF2IRD2B GTPBP1 GULP1 GYS1 H1-0 H1-10 H2AC11 H2AC20 H2AC25 H2AC6 H2BC12 H2BC26 H3-3B H3C6 H4C14 H6PD HAP1 HAPLN1 HAPLN3 HAUS8 HDAC4 HDGFL3 HEATR4 HECTD1 HELZ2 HEMK1 HENMT1 HERC1 HERC2 HERC5 HERC6 HES4 HES7 HESX1 HEY2 HFE HGSNAT HIC1 HIPK2 HLA-A HLA-B HLA-C HLA-DMA HLA-DPA1 HLA-E HLA-F HLCS HMCN1 HMGA2 HMOX1 HOOK3 HOXA7 HOXB5 HOXB9 HPCAL4 HPD HPS5 HPS6 HRK HROB HS2ST1 HSD11B2 HSD17B14 HSF2 HSH2D HSPA1A HSPA1B HSPA1L HSPA2 HSPA6 HSPG2 HTRA1 HVCN1 HYAL3 ICAM2 ICAM5 ICOSLG ID2 IDE IDO1 IDS IFI16 IFI27 IFI35 IFI44 IFI44L IFI6 IFIH1 IFIT1 IFIT2 IFIT3 IFIT5 IFITM1 IFITM2 IFITM3 IFNAR2 IFNB1 IFNL1 IFNL2 IFNL3 IFNL4 IFRD1 IFT172 IFT20 IFT46 IFT70A IFT70B IFT88 IGDCC4 IGF2R IGFBP1 IGFBP6 IGSF10 IL11 IL12A IL15RA IL17C IL18BP IL1B IL1R2 IL22RA1 IL27 IL2RG IL31RA IL34 IL4I1 IL6 IL6ST IL7R ILK ING2 INO80B INO80D INTS12 INTS15 INTS3 IP6K2 IPPK IQANK1 IQCB1 IQCE IQCN IQGAP1 IREB2 IRF1 IRF5 IRF6 IRF7 IRF9 IRX2 ISG15 ISG20 ISM2 ITGA10 ITGA6 ITGA7 ITGAV ITGB1 ITGB3 ITGB8 ITPA ITPKA ITPR2 JAG1 JAK3 JAKMIP3 JPH4 JRK JUNB KAT2B KAT6B KAZN KCNB1 KCND1 KCNH1 KCNJ16 KCNJ2 KCNMA1 KCNMB4 KCNN1 KCNN3 KCNQ2 KCNQ4 KCTD11 KCTD12 KCTD6 KDM4B KDM6A KEL KHDC4 KIAA1549 KIAA1549L KIF12 KIF1B KIF1C KIF21B KIF22 KIF2C KIRREL1 KIRREL2 KIRREL3 KIZ KLB KLC3 KLF15 KLF2 KLF4 KLF8 KLHDC1 KLHDC7B KLHL11 KLHL14 KLHL21 KLHL27 KLHL5 KLK1 KLK10 KNSTRN KPNA2 KRCC1 KRT14 KRT15 KRT16 KRT17 KRT33B KRT34 KRT38 KRTAP2-3 KRTAP2-4 KTI12 KTN1 L3MBTL1 LAD1 LAG3 LAMC2 LAMP3 LAP3 LAPTM5 LBH LBX2 LCAT LCMT2 LDHA LEPR LETM2 LGALS3BP LGALS9 LGI3 LHX4 LHX6 LIN7B LIN9 LINGO1 LIPE LMBRD2 LMLN LMO2 LOC102723996 LOC102724594 LOC122526780 LOC122539214 LOC124902694 LOC400499 LONRF3 LOXL3 LPGAT1 LPIN3 LPP LRBA LRCH3 LRG1 LRP1 LRP10 LRP3 LRRC15 LRRC32 LRRC43 LRRC4B LRRC73 LRRN4 LSM12 LSM3 LSS LTB LTB4R LTC4S LURAP1L LUZP2 LY6E LYAR LZTS1 MACF1 MAFF MAGEA11 MAGEH1 MAGI2 MAGIX MAGT1 MAL2 MAML3 MAN1A2 MAN2B1 MAN2B2 MANEAL MAP1A MAP1B MAP3K8 MAP7 MAPRE3 MARCHF4 MARCKSL1 MARVELD1 MARVELD3 MASTL MAT1A MATK MATN4 MAVS MBD5 MBLAC2 MBOAT2 MCEE MCEMP1 MCM10 MDFI MDGA1 MDK MDN1 MED18 MED8 MEGF6 MEGF8 MEGF9 MEOX1 MERTK MESP1 METTL1 MFSD1 MFSD11 MFSD2A MFSD6 MGAT2 MGLL MICB MIMS2 MINAR1 MINDY1 MISP MMAA MMAB MMEL1 MMP1 MMP10 MMP15 MMP17 MMP7 MND1 MNMIP1 MOB3A MOCS3 MPC1 MPDZ MPHOSPH10 MPZL3 MRC2 MREG MRPL17 MRPL2 MRPL46 MRPS17 MRPS26 MRPS30 MRTFB MSANTD2 MSI2 MSRA MSRB3 MT1X MTARC1 MTERF3 MTFR2 MTG1 MTHFD2 MTHFD2L MTHFR MTSS2 MUC1 MUC3A MUC5B MX1 MX2 MXD1 MYB MYBL2 MYC MYCBP2 MYCL MYH7 MYL5 MYLIP MYLK3 MYO1C MYO1D MYO1F MYO5A MYO9A MYOF MYOZ1 MZF1 MZT2B NABP1 NACC2 NAGLU NALCN NAP1L3 NAPA NAPSA NAT16 NATD1 NBEA NBEAL1 NBPF10 NBPF20 NCAPH NCF1 NCF2 NCKAP5 NDC80 NDRG2 NDRG4 NDUFAF4 NDUFAF5 NDUFB3 NDUFB8 NEBL NECTIN3 NEDD9 NEGR1 NEIL1 NEIL3 NEK11 NEK2 NEK8 NEK9 NEO1 NES NEURL1 NEURL1B NEURL3 NEXN NF1 NFAM1 NFE2 NFE2L3 NFKBIZ NFYB NGEF NGFR NHS NIBAN1 NKD1 NLRC5 NLRP2 NME1-NME2 NMI NMNAT1 NMNAT2 NMRK1 NMT2 NOAZFP NOC4L NOCT NOD2 NOG NOL4L NOL6 NOMO3 NOP16 NOP53 NOS2 NOS3 NOXA1 NPAS1 NPC1L1 NPHS1 NPNT NPPC NPR3 NR1D1 NR1H3 NR1I3 NR2F1 NR3C2 NR4A1 NR4A2 NR4A3 NRARP NRP2 NRTN NRXN2 NSD1 NSRP1 NSUN5 NT5C3A NT5E NTMT1 NTNG2 NTRK1 NUBPL NUDT13 NUDT17 NUDT18 NUFIP1 NUPR1 NUSAP1 NWD1 NXPH3 NXPH4 NXT2 OAF OAS1 OAS2 OAS3 OASL OAZ3 OBSCN OBSL1 OGDHL OGFR OLAH ONECUT1 OPLAH ORAI2 ORAI3 ORC6 OSER1 OSGIN1 OSR1 OTOF OVGP1 OVOL2 OXCT1 OXNAD1 P2RY2 PACRG PACSIN1 PADI3 PAM PAM16 PAPLN PAPPA PAPSS2 PAQR8 PARD3B PARP10 PARP12 PARP14 PARP2 PARP6 PARP9 PATL1 PAX8 PAX9 PBRM1 PBX4 PC PCDH1 PCDH18 PCDHGC3 PCMTD2 PCSK6 PCYOX1 PCYT2 PDCD1 PDCD1LG2 PDCD2L PDE2A PDE4A PDE6B PDE9A PDGFC PDGFRB PDGFRL PDK1 PDRG1 PELI2 PER1 PEX10 PEX12 PFAS PFDN2 PFKL PGAP1 PGAP3 PGBD4 PGF PGK1 PGLS PGM1 PGS1 PHF11 PHGDH PHLDB3 PHOSPHO1 PIGF PIGL PIGM PIGQ PIK3R1 PIM1 PIM3 PINX1 PIR PITHD1 PKD2 PLA2G4A PLA2R1 PLAAT2 PLAAT4 PLAC1 PLAUR PLD4 PLEC PLEKHA4 PLEKHA6 PLEKHA7 PLEKHG2 PLEKHG6 PLEKHN1 PLIN4 PLK2 PLPP5 PLPP6 PLPP7 PLSCR1 PMAIP1 PMEPA1 PMFBP1 PML PNMT PNPLA7 PNPT1 POC5 PODNL1 PODXL POFUT4 POGLUT2 POGLUT3 POLA1 POLE3 POLQ POLR1A POLR2A POLR2C POLR2K POM121L2 POMK POP7 POU3F2 POU5F1 PPARGC1B PPFIBP1 PPM1H PPM1K PPP1R10 PPP1R15A PPP1R15B PPP1R16B PPP1R1B PPP1R3C PPP1R3G PPP1R9A PPP2R2C PPP3CB PPP4R3B PPRC1 PRDM12 PRDM16 PRDM5 PRKACB PRKCA PRKCG PRKCQ PRKD2 PRKDC PRMT2 PRMT5 PRMT6 PROB1 PROS1 PROSER2 PROX1 PRPF3 PRPH PRPS1 PRR11 PRR19 PRR20G PRR5L PRRT2 PRRX2 PRSS35 PRSS56 PRSS8 PSD2 PSD3 PSD4 PSG6 PSG9 PSKH1 PSMB8 PSMB9 PSMC3IP PTCD1 PTGER4 PTGES PTGIR PTGS1 PTH1R PTK6 PTN PTPN11 PTPN13 PTPN9 PTPRE PTPRF PTPRG PTPRK PTRH2 PTRHD1 PTTG1 PYCR3 PYGB PYGO1 QARS1 QTMAN RAB15 RAB17 RAB19 RAB39B RAB3A RAB3B RAB3D RAB3IL1 RAB42 RABGAP1L RABGGTB RABL2A RAD51AP1 RAD9A RADX RAET1G RAET1L RALGAPA2 RANBP6 RAP1GAP RAPGEF5 RAPGEFL1 RASA1 RASAL1 RASAL3 RASD1 RASGRF1 RASGRP2 RASGRP3 RASGRP4 RASL10B RASL11A RASSF1 RASSF5 RASSF8 RBCK1 RBM11 RBM15 RBM15B RBM3 RBM48 RBMS1 RBMS3 RBP5 RCN3 RCOR2 RDH10 RDM1 RELN REM2 REPS2 RESF1 RET RETREG1 RFC2 RFC3 RFC4 RFPL4A RFX3 RGCC RGMA RGP1 RGPD6 RGS11 RGS2 RHBDD3 RHBDL1 RHBDL3 RHBG RHCE RHEBL1 RHEX RHOV RIBC1 RIBC2 RIGI RIMS1 RIMS2 RIMS3 RIPOR2 RIPOR3 RIPPLY2 RLIG1 RMC1 RMI1 RND1 RNF103-CHMP3 RNF112 RNF114 RNF122 RNF145 RNF170 RNF207 RNF223 RNF25 RNF32 RNF39 RNPEPL1 ROBO1 ROBO2 ROBO4 ROM1 ROR2 RORC RP9 RPF1 RPH3AL RPL22 RPL22L1 RPL3 RPL41 RPL6 RPL7A RPL9 RPLP0 RPP30 RPS15A RPS27A RPS3 RPS3A RPS6KA2 RPS6KA6 RPS8 RPSA RRAD RSAD2 RSRC2 RTL8B RTN4RL2 RTP4 RUFY4 RUMY1 RUMY2 RUMY4 RYR1 S100A3 S1PR2 SAA1 SAA2 SAA4 SACK1D SACK1H SAFB2 SAMD9 SAMD9L SAR1A SARDH SARM1 SAT1 SBSN SCARF2 SCG2 SCHIP1 SCIN SCN1B SCN3A SCN5A SCN9A SCNN1A SCRN3 SCX SDHC SDK1 SEC13 SEC14L2 SEC14L5 SEC24D SEC61A2 SEC61G SECISBP2 SECTM1 SEL1L SELENOM SELENON SEMA3C SEMA3F SEMA4A SEMA6A SEMA6B SEMA7A SEPTIN2 SEPTIN3 SEPTIN4 SERF1B SERPINA6 SERPINB1 SERPINB8 SERPINE1 SERPING1 SESN2 SFXN2 SFXN3 SGF29 SGSM2 SH2D2A SH2D3C SH3BP1 SH3D19 SH3GL3 SH3YL1 SHC2 SHFL SHH SHISA8 SIAE SIGLEC15 SIK1 SIK2 SIRPB2 SIX1 SIX4 SKA2 SKA3 SKAP2 SKIDA1 SLAIN1 SLC11A1 SLC12A3 SLC12A6 SLC13A4 SLC15A3 SLC16A10 SLC16A13 SLC16A14 SLC17A7 SLC19A3 SLC1A1 SLC20A2 SLC22A17 SLC22A23 SLC22A3 SLC23A3 SLC24A1 SLC25A16 SLC25A18 SLC25A19 SLC25A25 SLC25A27 SLC25A28 SLC25A33 SLC25A34 SLC25A6 SLC26A1 SLC26A2 SLC26A5 SLC27A2 SLC27A5 SLC29A3 SLC2A10 SLC2A4 SLC2A4RG SLC2A6 SLC30A1 SLC30A3 SLC30A9 SLC35A2 SLC35E2B SLC38A1 SLC38A10 SLC38A5 SLC39A1 SLC39A10 SLC39A7 SLC3A2 SLC49A4 SLC4A5 SLC4A8 SLC52A3 SLC6A12 SLC6A16 SLC6A20 SLC7A2 SLC9A5 SLC9D1 SLCO2B1 SLCO5A1 SLF1 SLFN13 SLITRK4 SLPI SMAD6 SMG1 SMIM19 SMIM24 SMIM8 SMNDC1 SMOX SMPD3 SMTNL1 SMYD5 SNAI1 SNAI2 SNAPC5 SNED1 SNRPA1 SNX17 SNX29 SORL1 SORT1 SOX10 SOX2 SP100 SP110 SP140 SP140L SP5 SP6 SPA17 SPACA6 SPAG5 SPATA2 SPCS3 SPHK1 SPIB SPIRE2 SPMAP2 SPNS2 SPP1 SPPL2A SPRED3 SPRY4 SPTB SRD5A1 SRD5A3 SRGN SRM SRR SRSF1 SRSF2 SSBP3 SSC5D ST8SIA1 STAB1 STAC2 STAG1 STAMBPL1 STARD8 STAT1 STAT2 STEAP1 STK17B STRIP2 STS STX3 STXBP6 SUMF1 SUPV3L1 SUSD1 SUSD2 SUSD3 SVIL SYNC SYNE2 SYNPO SYPL2 SYT12 SYT3 SYTL2 TAF1D TAF5 TAOK1 TAP1 TAP2 TAS1R3 TASOR TAX1BP3 TBC1D32 TBC1D5 TBCD TBCEL TBX1 TBX10 TBX2 TCF25 TCN2 TCP11L2 TDRD7 TEAD3 TEDC2 TENM2 TENT5A TENT5B TENT5C TESC TET2 TEX19 TFAP4 TFPI TFRC TGFB3 TGFBR1 TGIF1 THAP3 THBS3 THEM4 THEMIS2 THSD1 THSD4 THUMPD2 TIGD5 TINAG TIPARP TJP2 TJP3 TKFC TLCD2 TLL2 TLN1 TLR3 TM4SF18 TM7SF2 TM9SF2 TMBIM4 TMEM102 TMEM11 TMEM119 TMEM139 TMEM151A TMEM170B TMEM181 TMEM182 TMEM184A TMEM198 TMEM214 TMEM217 TMEM229B TMEM239 TMEM250 TMEM35A TMEM38B TMEM45A TMEM52 TMEM62 TMEM70 TMEM80 TMEM91 TMEM92 TMOD1 TMSB15A TMX3 TNC TNFRSF11B TNFRSF1B TNFRSF21 TNFSF10 TNFSF13B TNFSF15 TNRC6C TNS1 TNS3 TOP6BL TP53I11 TP53I3 TP53INP1 TPCN1 TPD52L1 TPM1 TPX2 TRAFD1 TRAIP TRANK1 TREX2 TRIB2 TRIM14 TRIM2 TRIM21 TRIM22 TRIM26 TRIM29 TRIM38 TRIM5 TRIM66 TRIM69 TRIM73 TRIOBP TRMT10A TRMT11 TRMT2B TRMT44 TRNP1 TROAP TRPV2 TSC2 TSEN15 TSKS TSPAN13 TSPAN14 TSPAN18 TSPOAP1 TSPYL2 TTC12 TTC13 TTC21A TTC23 TTC3 TTLL1 TTLL11 TTLL6 TTYH2 TTYH3 TUBA1A TUBA4A TUBE1 TUFT1 TUSC1 TUT1 TWNK TWSG1 TXNIP TXNL4B UBA7 UBC UBE2L6 UBE2S UBE2T UBE3B UBE4B UBXN8 UEVLD UFC1 UGGT1 UGT2B7 UIMC1 UNC93B1 UPK1A UPP1 UQCC3 UQCC5 UROS USF3 USH1G USP18 USP2 USP21 USP34 USP40 UTP20 UTP6 UTRN UVSSA VANGL2 VASH2 VCAM1 VCAN VCPKMT VIL1 VIM VIPR1 VMAC VNN1 VPS13A VPS13B VPS13C VPS13D VPS35L VPS36 VPS37D VPS51 VSIG1 VSIG10L VSIG2 VWA5A VWA5B2 VWF WARS1 WAS WASF3 WDR25 WDR31 WDR35 WDR43 WDR45 WDR5B WDR62 WDR75 WDR97 WHAMM WIPF3 WNK2 WNT1 WNT10A WNT11 WNT5B WNT6 WNT8B WSCD1 XAB2 XAF1 XIAP XK XKR9 XKRX XPA XRCC4 XXYLT1 YIPF2 YJEFN3 YOD1 YPEL4 ZBED6 ZBP1 ZBTB12 ZBTB22 ZBTB32 ZBTB37 ZBTB38 ZBTB47 ZBTB8B ZC3H12B ZC3H12C ZC3H4 ZC3H7B ZC3HAV1 ZC3HAV1L ZCCHC12 ZCCHC18 ZCCHC24 ZDBF2 ZDHHC11 ZDHHC11B ZDHHC14 ZEB1 ZEB2 ZFAND2A ZFAND4 ZFHX2 ZFHX3 ZFP36 ZFP69B ZMYND11 ZMYND15 ZNF132 ZNF133 ZNF222 ZNF224 ZNF230 ZNF253 ZNF263 ZNF268 ZNF296 ZNF302 ZNF317 ZNF331 ZNF33A ZNF34 ZNF343 ZNF347 ZNF350 ZNF358 ZNF362 ZNF385A ZNF385C ZNF394 ZNF395 ZNF407 ZNF408 ZNF420 ZNF425 ZNF433 ZNF469 ZNF488 ZNF497 ZNF506 ZNF512B ZNF514 ZNF517 ZNF550 ZNF551 ZNF552 ZNF558 ZNF565 ZNF573 ZNF582 ZNF586 ZNF589 ZNF594 ZNF599 ZNF619 ZNF623 ZNF675 ZNF684 ZNF688 ZNF70 ZNF713 ZNF738 ZNF75D ZNF766 ZNF780A ZNF780B ZNF787 ZNF827 ZNF90 ZNFX1 ZNG1F ZPR1 ZSCAN30 ZWINT
